Gene lists read by software from the paper's tables and supplementary files (Rummagene). Names were converted to human gene symbols, whatever the organism studied; row order is not kept.

Genes (6): GAPDH, GPT2, HK2, LDHA, MPC1, PDK1
Column: JCMM-24-1934-s001.docx-0-GENE
Caption: GLUT1, HK2, MCT1, MCT4, LDHA, ALT2, PDK1, MPC1 and c‐MYC are listed in Appendix **S1**  Click here for additional data file

Paper: PMC6991684
